Paper: PMC4828935
Gene lists read by software from the paper's tables and supplementary files (Rummagene). Names were converted to human gene symbols, whatever the organism studied; row order is not kept.

Column: NIHMS665504-supplement-2.docx-0-Antibody
Caption: and the primary antibodies used for Western blot or IP assays are listed in **Table S2**
Genes (10): ATAD3A, CDH1, COX4I1, GAPDH, HSP90B1, HSPA1A, HSPA5, HSPD1, PECAM1, WASF3
